Gene lists read by software from the paper's tables and supplementary files (Rummagene). Names were converted to human gene symbols, whatever the organism studied; row order is not kept.

Genes (66): ABHD2, ABLIM1, ADAMTSL1, ANK2, APH1B, ARHGEF3, BACE2, C1GALT1, C21orf91, CBX7, CDC42EP3, CDCP1, CEP85, CHRDL1, CLIP2, DHCR7, DNASE1L1, DOCK4, EML6, ENPP1, EPG5, ERCC6, FBLIM1, FNBP1L, FOXP1, GALNT1, GALNT10, GDNF, IGFBP3, INSIG1, KCNE4, KCTD12, KLF6, KLHL15, LRRC32, LTBP2, MACIR, MDFIC, MEOX2, MVD, NEDD4L, NIBAN1, NR1D2, PARP12, PELI2, PLXNA2, PTGFRN, PTGS1, RAD9A, RALA, ROR1, SCD, SCN8A, SCN9A, SLC7A11, SOX11, STK17B, TENM4, TNFSF4, TSC22D3, UNG, WBP1L, XG, ZIC2, ZMAT3, ZNF469
Column: sj-docx-1-evb-10.1177_11769343211041379.docx-0-DEmRNAs
Caption: sj-docx-1-evb-10.1177_11769343211041379 – Supplemental material for Identification of Conserved Pappalysin 1-Derived Circular RNA-Mediated Competing Endogenous RNA in Osteosarcoma  Click here for additional data file

Genes (69): ACVR1, ADAMTS6, AGTR1, ARHGAP28, CCBE1, CNIH3, CORIN, CTSO, CXCL5, DGKD, DNAJC18, EBF2, EDNRA, EGR2, FLG, GLRX, H2AC17, HLTF, HMGCS1, HMOX1, IRAK4, ISLR, KCTD21, KDELR3, KLHL23, LHX2, LOXL3, MAP4K4, MFAP5, MMP13, MYLIP, NETO1, NPC1, NTSR1, OSR1, P4HA3, PCSK9, POSTN, PPP2R3A, PROCR, PUS7L, RHPN2, RNF128, RNF144A, RPS6KA5, SEMA7A, SIPA1L2, SMIM13, SMYD3, SPSB1, SULF1, SYNE1, SYNGR2, TACSTD2, TAGLN3, TGFBR2, THBS1, TIMP3, TIPE3, TMEM100, TMT1B, UAP1, USP44, UTP23, VAT1L, VWA5A, WNT5A, WNT5B, ZDHHC9
Column: sj-docx-1-evb-10.1177_11769343211041379.docx-0-DEmRNAs_1

Genes (26): CCBE1, CEP85, CLIP2, EGR2, ENPP1, EPG5, FBLIM1, GALNT10, H2AC17, HMOX1, KCTD12, LRRC32, MEOX2, MMP13, MVD, NEDD4L, NTSR1, OSR1, PLXNA2, SCN8A, SEMA7A, SPSB1, SYNGR2, TSC22D3, ZDHHC9, ZNF469
Column: sj-docx-1-evb-10.1177_11769343211041379.docx-1-DEmRNAs

Paper: PMC8544760
